Paper: PMC5308566
Source: Rummagene, which extracts columns of genes from supplementary tables. Genes are given as human symbols even where the study used another organism, and not in the table's order.

Column: ott-10-691.nxml--Gene
Caption: and on Roche Light Cycler® 480II System (Roche Diagnostics Ltd., Basel, Switzerland). Primer pairs (**Table 1**)  Primers used in qRT-PCR analysisARHGAP1MMP2ZEB1CCNB1TwistPCNAGAPDH
Genes (6): CCNB1 PCNA GAPDH MMP2 ARHGAP1 ZEB1
